Paper: PMC9225222
Source: Rummagene, which extracts columns of genes from supplementary tables. Genes are given as human symbols even where the study used another organism, and not in the table's order.

Column: KAUP_18_1974175.nxml--Target
Caption: Star Kit (Beyotime Biotechnology, P0018AS). Primary antibodies used in the experiment are listed in **Table 2**  Primary antibodies used in this studym6AYTHDC1IgGSQSTM1ELAVL1MAP1LC3BNFE2L2KEAP1MTORp-MTORAKT (pan)p-AKTAGEs
Genes (7): ELAVL1, KEAP1, MAP1LC3B, MTOR, NFE2L2, SQSTM1, YTHDC1
